Paper: PMC10812893
Source: Rummagene, which extracts columns of genes from supplementary tables. Genes are given as human symbols even where the study used another organism, and not in the table's order.

Column: blt-22-030.nxml-Table_I-Unnamed_0
Genes (5): HLA-A HLA-B HLA-C HLA-DQB1 HLA-DRB1
